Gene lists read by software from the paper's tables and supplementary files (Rummagene). Names were converted to human gene symbols, whatever the organism studied; row order is not kept.

Genes (13): IFITM2, CSRP3, JUP, KLF15, HIPK1, PTEN, TACR1, MT-ND3, BMPR2, NADK2, PINK1, NOS1, MAT2A
Column: 12935_2026_4169_MOESM4_ESM.xlsx-Sheet1-Unnamed_132

Genes (13): COX6A1, ATP1A1, REEP1, IFITM3, NOS3, SMARCD3, CALM2, PTGIR, RANGRF, MFGE8, TACR3, MT-ND4, KCNA1
Column: 12935_2026_4169_MOESM4_ESM.xlsx-Sheet1-Unnamed_133

Genes (11): TBXA2R, CTNNA3, NOTCH1, CALM3, MT-ND5, SLC12A1, IGFBP5, SOD2, COX6A2, LMOD1, KCNA5
Column: 12935_2026_4169_MOESM4_ESM.xlsx-Sheet1-Unnamed_134

Genes (12): KCND2, GUCY1A1, CAMK2D, ATP2A1, SRF, SLC12A3, MT-ND6, IGFBP7, GSK3A, COX6B1, TNNC2, PTGS2
Column: 12935_2026_4169_MOESM4_ESM.xlsx-Sheet1-Unnamed_135

Genes (12): KCNK5, NDRG2, NPPA, GSN, CASQ2, SUPT6H, COX10, KCND3, MRPL18, TNNC1, SLC16A1, ILK
Column: 12935_2026_4169_MOESM4_ESM.xlsx-Sheet1-Unnamed_136

Genes (11): GSTM2, TNNI1, CPOX, ATP2A2, TBX1, CACNB2, KCNE1, MRPL32, INTS6, MYLK2, SMN1
Column: 12935_2026_4169_MOESM4_ESM.xlsx-Sheet1-Unnamed_137

Genes (10): TNNI3, IRF1, KCNH2, SMN2, TCAP, TMOD4, MRPS6, SCN3B, ATP2B1, CPT1A
Column: 12935_2026_4169_MOESM4_ESM.xlsx-Sheet1-Unnamed_138

Genes (12): CPT2, MRTO4, SNCA, ATP2B4, ZEB1, TNNT1, STIM1, ACE2, TMOD3, KCNJ2, CAV1, ISCU
Column: 12935_2026_4169_MOESM4_ESM.xlsx-Sheet1-Unnamed_139

Genes (12): SOD1, TMOD2, TPM4, CAV3, TGFB1, TIFAB, NDUFAF6, TNNT2, MSN, NAA35, ISG15, KCNJ3
Column: 12935_2026_4169_MOESM4_ESM.xlsx-Sheet1-Unnamed_140

Genes (12): TNNT3, KCNJ4, STIM1, PDE5A, GUCY1A1, ISYNA1, XBP1, MT-ND1, KCNJ5, OXT, AMER1, RPS6KB1
Column: 12935_2026_4169_MOESM4_ESM.xlsx-Sheet1-Unnamed_141

Genes (12): OXTR, CCL5, MT-ND2, KCNJ8, SVIL, ITGB1, MYL11, SCN11A, CACNA1G, SLC32A1, TPM1, YY1
Column: 12935_2026_4169_MOESM4_ESM.xlsx-Sheet1-Unnamed_142

Genes (12): GSTO1, MT1A, CRYAB, CX3CL1, BHLHE41, MYL1, CRPPA, JUN, LMCD1, SUMO1, KCNJ12, P2RX1
Column: 12935_2026_4169_MOESM4_ESM.xlsx-Sheet1-Unnamed_143

Genes (12): KCNMA1, MED28, HDAC2, AHCYL1, SLC34A3, MT2A, UCN, JUNB, NUP155, BMP2, P2RX4, UCHL1
Column: 12935_2026_4169_MOESM4_ESM.xlsx-Sheet1-Unnamed_144

Genes (12): NOS1AP, KANK2, VCP, UNC45B, MTHFD2, NPR1, TNNI3K, FZD7, CACNA1C, KCNIP2, NDRG4, KCNN2
Column: 12935_2026_4169_MOESM4_ESM.xlsx-Sheet1-Unnamed_145

Genes (12): KCNK9, KLF10, SIX5, CACNA1S, BMP4, MYH11, EHD3, CFAP410, KCNQ1, KCNE2, SETD3, ASB3
Column: 12935_2026_4169_MOESM4_ESM.xlsx-Sheet1-Unnamed_146

Genes (11): SCN9A, MYL6, CACNA1S, ANXA6, NKX2-5, MEGF10, PDE4B, BMPR1A, KIT, LBH, CACNB1
Column: 12935_2026_4169_MOESM4_ESM.xlsx-Sheet1-Unnamed_147

Genes (11): MYL9, LEPROT, SLN, HJV, FKRP, HOPX, HMOX1, CACNB2, ARG2, PDE4D, BMPR2
Column: 12935_2026_4169_MOESM4_ESM.xlsx-Sheet1-Unnamed_148

Genes (11): KCNK3, PLPP7, MYLK, CACNG1, LGALS1, SH3TC2, NR4A1, SOD2, B3GALNT2, RHOA, PDE9A
Column: 12935_2026_4169_MOESM4_ESM.xlsx-Sheet1-Unnamed_149

Genes (11): KCND3, LGALS3BP, ACACB, SRC, PVALEF, CAMK1, CCN2, OPA3, NAA50, GHRL, TMEM38A
Column: 12935_2026_4169_MOESM4_ESM.xlsx-Sheet1-Unnamed_150

Genes (12): KCNK7, LGI4, PIAS1, STAT1, PIK3CG, RNF207, EXOC8, APBB1, MUSK, TAF15, NDRG2, CALCA
Column: 12935_2026_4169_MOESM4_ESM.xlsx-Sheet1-Unnamed_151

Genes (12): APBB2, PKP2, CAV3, LHFPL6, CTNNB1, KBTBD13, MYF6, COXFA4L2, TCAP, FBXO38, TACR1, DOCK5
Column: 12935_2026_4169_MOESM4_ESM.xlsx-Sheet1-Unnamed_152

Genes (10): HRC, LMOD1, OBSCN, PLN, SIK1, ATP2A2, MYH2, CALM1, MAP3K7, HDAC3
Column: 12935_2026_4169_MOESM4_ESM.xlsx-Sheet1-Unnamed_153

Genes (10): MYH7, ACTN3, NOP16, FAR1, ZC3H12A, MAFB, DES, CTSD, PRKAG3, HSP90AA1
Column: 12935_2026_4169_MOESM4_ESM.xlsx-Sheet1-Unnamed_154

Genes (11): HTR1D, NR1H2, PPARA, MYL1, MAP1B, CYP11B1, WNT3A, TCF7L2, CALM2, GFM2, NPPA
Column: 12935_2026_4169_MOESM4_ESM.xlsx-Sheet1-Unnamed_155

Genes (11): CTDP1, MAP3K7CL, SPX, MYL2, CYP11B2, TERT, CASQ1, PPARG, NR4A1, KCNE3, HTR2A
Column: 12935_2026_4169_MOESM4_ESM.xlsx-Sheet1-Unnamed_156

Genes (11): NR4A3, CYP27A1, TGFB1, MYO9A, CALM3, CASR, MYLK3, MCAM, KCNE5, TRPM4, HTR2B
Column: 12935_2026_4169_MOESM4_ESM.xlsx-Sheet1-Unnamed_157

Genes (11): OLFM2, CAMK2D, MDH1, SCN4B, CYP27B1, HPDL, NUDC, TGFB3, HTR7, TMEM38B, COXFA4
Column: 12935_2026_4169_MOESM4_ESM.xlsx-Sheet1-Unnamed_158

Genes (11): ZDHHC21, PRDM6, SETD3, AARS1, ORAI1, MEF2C, NEB, PPP3CA, NUDT4, TRIM72, THBS1
Column: 12935_2026_4169_MOESM4_ESM.xlsx-Sheet1-Unnamed_159

Genes (10): MYL11, MFAP4, TLR4, ALG2, MYOCD, STAC2, OAT, DAG1, CASQ1, NDUFB3
Column: 12935_2026_4169_MOESM4_ESM.xlsx-Sheet1-Unnamed_160

Genes (12): CASQ2, PRKACA, NDUFS4, PAK2, DAO, SMAD5, AKAP6, CAV3, MFGE8, OAZ2, TNF, IGF1
Column: 12935_2026_4169_MOESM4_ESM.xlsx-Sheet1-Unnamed_161

Genes (12): PRKCA, NEFH, HDAC9, IGFBP5, ALDH4A1, TNFAIP3, KCNE1, OPA3, DCC, SMAD7, MGP, MYLK2
Column: 12935_2026_4169_MOESM4_ESM.xlsx-Sheet1-Unnamed_162

Genes (12): PDGFRB, IL1B, NEFL, CAV1, LMOD2, HDAC4, ADCY10, LGI4, MGST3, TPM1, KCNIP1, STX16
Column: 12935_2026_4169_MOESM4_ESM.xlsx-Sheet1-Unnamed_163

Genes (11): GBF1, CAV3, DCTN1, KCNJ14, IL6ST, VIPR2, PIEZO1, MRPL33, PDK4, PRKD1, OPA1
Column: 12935_2026_4169_MOESM4_ESM.xlsx-Sheet1-Unnamed_164

Genes (12): PRKG1, KCNK4, PDE5A, DDC, MAML1, SYNJ1, ASPH, PDLIM5, RRM2B, MSRB3, XRCC5, ITGA2
Column: 12935_2026_4169_MOESM4_ESM.xlsx-Sheet1-Unnamed_165

Genes (12): PEA15, SPHK1, NMUR2, JARID2, DES, SF1, SQSTM1, TOMM70, CAV3, ASCC1, MYBPC3, MT-ND1
Column: 12935_2026_4169_MOESM4_ESM.xlsx-Sheet1-Unnamed_166

Genes (11): MT-ND3, ZNF143, YARS2, JUP, ARX, CCNF, MYBPH, SELENON, ACTN3, ANXA2, PGF
Column: 12935_2026_4169_MOESM4_ESM.xlsx-Sheet1-Unnamed_167

Genes (11): SLC8A1, MYH1, DGUOK, KCNB2, MT-ND4L, PHLDA1, MLIP, PTAFR, KCNA1, NR4A3, CCDC174
Column: 12935_2026_4169_MOESM4_ESM.xlsx-Sheet1-Unnamed_168

Genes (11): PTGS2, VAPB, MYOCD, MAP3K20, KCNA5, NKX2-5, PDGFD, DHFR, MT-ND5, PHLDA2, MYH2
Column: 12935_2026_4169_MOESM4_ESM.xlsx-Sheet1-Unnamed_169

Genes (10): DMD, MYH3, NEB, PITPNB, ORMDL3, MATR3, MT1E, KCND2, RBM10, PFKM
Column: 12935_2026_4169_MOESM4_ESM.xlsx-Sheet1-Unnamed_170

Genes (11): TWF1, KCND3, PHKA1, CCN4, PKIG, DNAJC6, MT2A, MYH4, GSTO1, SARDH, SCN5A
Column: 12935_2026_4169_MOESM4_ESM.xlsx-Sheet1-Unnamed_171

Genes (11): DMP1, FIG4, MYH6, KCNJ12, PLEC, APLN, ACE2, KCNE1, PLEKHA4, MTHFD2, DOCK4
Column: 12935_2026_4169_MOESM4_ESM.xlsx-Sheet1-Unnamed_172

Genes (10): MYH7, KCNK12, PLOD1, PLEKHO1, TRPV4, KLF4, KCNH2, WASHC5, MYADM, DNM1
Column: 12935_2026_4169_MOESM4_ESM.xlsx-Sheet1-Unnamed_173

Genes (10): MYH8, MYOCD, KCNJ2, DMPK, KCND2, PNO1, MFN2, RGS2, MYH11, TREM2
Column: 12935_2026_4169_MOESM4_ESM.xlsx-Sheet1-Unnamed_174

Genes (9): SCN10A, KCNJ3, POLG, DNA2, ADIPOQ, PNRC1, MYL6, RGS4, MYH11
Column: 12935_2026_4169_MOESM4_ESM.xlsx-Sheet1-Unnamed_175

Genes (9): MYL1, GDAP1, KCNIP4, MYL9, PROK2, PRDX1, KCNJ5, ADAMTS1, DYNC1H1
Column: 12935_2026_4169_MOESM4_ESM.xlsx-Sheet1-Unnamed_176

Genes (9): PRKAR1A, MFN2, MYLK, MYL2, TRDN, DPM3, ROCK1, KCNJ8, AGL
Column: 12935_2026_4169_MOESM4_ESM.xlsx-Sheet1-Unnamed_177

Genes (8): DNM2, NDN, PTGES3, MYL3, KCNJ12, POLRMT, RPS6KB1, KCNK18
Column: 12935_2026_4169_MOESM4_ESM.xlsx-Sheet1-Unnamed_178

Genes (8): PTN, RYR2, KCNJ11, KCNMA1, PPARG, NDRG2, DNMT1, MYL4
Column: 12935_2026_4169_MOESM4_ESM.xlsx-Sheet1-Unnamed_179

Genes (8): KCNN2, DNMT3B, SARS2, SCN4A, NDUFA1, MYL5, MYBPC1, PTP4A3
Column: 12935_2026_4169_MOESM4_ESM.xlsx-Sheet1-Unnamed_180

Genes (8): NDUFA13, FKBP14, RYR1, DPAGT1, KCNQ1, RAD23A, MYL6, SCN5A
Column: 12935_2026_4169_MOESM4_ESM.xlsx-Sheet1-Unnamed_181

Genes (8): NDUFA3, KIT, JAG1, ATP2A1, RAN, MSTO1, MYLK, SCN10A
Column: 12935_2026_4169_MOESM4_ESM.xlsx-Sheet1-Unnamed_182

Genes (8): RASSF1, POMGNT1, DUSP6, PPP1R12B, SGCA, MYL6B, ARG2, COXFA4
Column: 12935_2026_4169_MOESM4_ESM.xlsx-Sheet1-Unnamed_183

Genes (8): TRMU, SLC8A1, COXFA4L2, MME, ATP1A1, RHOA, TOR1A, RGS5
Column: 12935_2026_4169_MOESM4_ESM.xlsx-Sheet1-Unnamed_184

Genes (8): NDUFA5, TYMP, ROCK1, NEUROG1, PVALEF, SLC8A3, CACNA1H, LRIF1
Column: 12935_2026_4169_MOESM4_ESM.xlsx-Sheet1-Unnamed_185

Genes (8): LMOD3, RNF207, NDUFB1, ABCA1, SCN8A, RPF2, ATP1A2, SLC9A1
Column: 12935_2026_4169_MOESM4_ESM.xlsx-Sheet1-Unnamed_186

Genes (8): MYMK, NDUFB10, RPL36AL, AHCY, ATP1B1, SLN, ANXA6, PSEN1
Column: 12935_2026_4169_MOESM4_ESM.xlsx-Sheet1-Unnamed_187

Genes (8): MYH6, SOD1, KBTBD13, PSEN2, NDUFB7, NOS1, RRS1, EEF1A2
Column: 12935_2026_4169_MOESM4_ESM.xlsx-Sheet1-Unnamed_188

Genes (8): EGR2, SBDS, SRI, LEP, NENF, TWNK, MYL4, ATP2A1
Column: 12935_2026_4169_MOESM4_ESM.xlsx-Sheet1-Unnamed_189

Genes (8): NET1, LMNA, SELENOK, EHHADH, PNPLA2, SRF, NPPA, ASPH
Column: 12935_2026_4169_MOESM4_ESM.xlsx-Sheet1-Unnamed_190

Genes (7): TPM2, ALG14, ATP2A2, SELENOM, STC1, NME3, LYRM4
Column: 12935_2026_4169_MOESM4_ESM.xlsx-Sheet1-Unnamed_191

Genes (7): ABCA2, NOTCH3, ATP2B1, SELENON, ABCC8, SERPINH1, PLN
Column: 12935_2026_4169_MOESM4_ESM.xlsx-Sheet1-Unnamed_192

Genes (7): SFPQ, ADGRG6, RYR2, NR2F2, ATP2B4, IBA57, TACR2
Column: 12935_2026_4169_MOESM4_ESM.xlsx-Sheet1-Unnamed_193

Genes (7): NTRK2, SPRED2, TACR1, CALM1, AARS2, TIFAB, SLC25A3
Column: 12935_2026_4169_MOESM4_ESM.xlsx-Sheet1-Unnamed_194

Genes (7): TACR3, ALS2, EMD, OXT, SLC25A5, RYR3, NUCKS1
Column: 12935_2026_4169_MOESM4_ESM.xlsx-Sheet1-Unnamed_195

Genes (7): OXTR, SLC3A2, TBXA2R, NUDT4, C9orf72, SPTBN4, CES1
Column: 12935_2026_4169_MOESM4_ESM.xlsx-Sheet1-Unnamed_196

Genes (7): DMD, P2RX1, ACTA1, SOD1, OAZ2, TNNC2, VMA21
Column: 12935_2026_4169_MOESM4_ESM.xlsx-Sheet1-Unnamed_197

Genes (7): OST4, RAPSN, TNFRSF1A, EPB42, ITGA1, P2RX3, SOD3
Column: 12935_2026_4169_MOESM4_ESM.xlsx-Sheet1-Unnamed_198

Genes (7): TNFRSF1B, PALLD, TRPV4, ANO5, MYL5, P2RX4, SQSTM1
Column: 12935_2026_4169_MOESM4_ESM.xlsx-Sheet1-Unnamed_199

Genes (7): SRRM2, TNNC1, EPHA4, PARK7, SLC5A7, TNNI3K, FXYD7
Column: 12935_2026_4169_MOESM4_ESM.xlsx-Sheet1-Unnamed_200

Genes (7): STAT3, ASB3, TRAPPC11, PDK4, ACTN3, ERBB4, TNNI1
Column: 12935_2026_4169_MOESM4_ESM.xlsx-Sheet1-Unnamed_201

Genes (7): TNNI3, AKT1, PDE4B, CES1, PDLIM1, BCS1L, STIP1
Column: 12935_2026_4169_MOESM4_ESM.xlsx-Sheet1-Unnamed_202

Genes (7): STOM, PDLIM7, FXYD1, ERCC6, RYR1, TNNT1, PDE4D
Column: 12935_2026_4169_MOESM4_ESM.xlsx-Sheet1-Unnamed_203

Genes (7): VPS54, TAF7, TNNT2, ALAD, ORAI1, RYR3, PEBP1
Column: 12935_2026_4169_MOESM4_ESM.xlsx-Sheet1-Unnamed_204

Genes (7): TAGLN, GHRL, PFN1, MYH11, TNNT3, ETFA, SCN4A
Column: 12935_2026_4169_MOESM4_ESM.xlsx-Sheet1-Unnamed_205

Genes (7): ETFB, ATP8A2, FGF11, SDHA, PGF, TPM1, TCP1
Column: 12935_2026_4169_MOESM4_ESM.xlsx-Sheet1-Unnamed_206

Genes (7): TIMP3, PGAM2, ETFDH, IFIH1, GATA4, PHLDA2, TRPC3
Column: 12935_2026_4169_MOESM4_ESM.xlsx-Sheet1-Unnamed_207

Genes (7): SUMO1, POPDC3, PHPT1, PIK3C2A, TINAGL1, ALAS2, CACNA1C
Column: 12935_2026_4169_MOESM4_ESM.xlsx-Sheet1-Unnamed_208

Genes (7): UCN, SIL1, TNNI2, PIN1, TM4SF1, EXTL3, PIK3CA
Column: 12935_2026_4169_MOESM4_ESM.xlsx-Sheet1-Unnamed_209

Genes (7): TMEM165, MTMR14, EYA1, TNNT3, YY1, PIK3CG, PKIG
Column: 12935_2026_4169_MOESM4_ESM.xlsx-Sheet1-Unnamed_210

Genes (7): CACNA1C, PLAC9, PKP2, PRKACA, TNFRSF12A, ABCD1, SGCA
Column: 12935_2026_4169_MOESM4_ESM.xlsx-Sheet1-Unnamed_211

Genes (6): FBN1, SGCB, PLK2, TNFRSF1A, CACNA1S, FXYD1
Column: 12935_2026_4169_MOESM4_ESM.xlsx-Sheet1-Unnamed_212

Genes (5): TPM1, SGCG, AK9, CACNB1, PLN
Column: 12935_2026_4169_MOESM4_ESM.xlsx-Sheet1-Unnamed_213

Genes (6): REEP1, TPM2, PLP2, TRPM4, LEMD2, CACNB2
Column: 12935_2026_4169_MOESM4_ESM.xlsx-Sheet1-Unnamed_214

Genes (7): TSC22D1, PLS3, CACNG1, SMAD3, SLC18A3, PHACTR1, TMEM38B
Column: 12935_2026_4169_MOESM4_ESM.xlsx-Sheet1-Unnamed_215

Genes (6): SLC25A1, FKTN, SMAD4, TSSC4, TMEM38A, PPDPF
Column: 12935_2026_4169_MOESM4_ESM.xlsx-Sheet1-Unnamed_216

Genes (7): SMN1, PRKACA, SMAD5, FGF8, PPP1R12A, CALCA, TUBA1B
Column: 12935_2026_4169_MOESM4_ESM.xlsx-Sheet1-Unnamed_217

Genes (7): PPP1R14A, SCN3B, TUBA1C, FGF12, DOCK5, SNAP25, SMAD7
Column: 12935_2026_4169_MOESM4_ESM.xlsx-Sheet1-Unnamed_218

Genes (7): PPP1R15A, TUBB4B, SORL1, CALM1, ADCY10, FGF13, MEF2A
Column: 12935_2026_4169_MOESM4_ESM.xlsx-Sheet1-Unnamed_219

Genes (7): UBA2, CAVIN3, NR4A3, ALDOA, MEIS1, PRKD1, SPG7
Column: 12935_2026_4169_MOESM4_ESM.xlsx-Sheet1-Unnamed_220

Genes (7): PSME1, UBE2D3, ZC3H12A, FGFR1, PRKG1, LMOD2, STIM1
Column: 12935_2026_4169_MOESM4_ESM.xlsx-Sheet1-Unnamed_221

Genes (6): UBE2S, VAMP1, CALM2, PTK2, FHL1, SULF2
Column: 12935_2026_4169_MOESM4_ESM.xlsx-Sheet1-Unnamed_222

Genes (7): RRAS2, VASN, MAP2K3, PTMA, SPX, TIA1, ASPH
Column: 12935_2026_4169_MOESM4_ESM.xlsx-Sheet1-Unnamed_223

Genes (7): MAP2K6, CALM3, SELENOS, MYBPC3, MRAS, PTMS, TK2
Column: 12935_2026_4169_MOESM4_ESM.xlsx-Sheet1-Unnamed_224

Genes (7): PTN, MYBPH, CAMK2B, TNNC2, LMOD3, WDR43, PUF60
Column: 12935_2026_4169_MOESM4_ESM.xlsx-Sheet1-Unnamed_225

Genes (7): NMUR2, CAMK2D, MYH1, DOLK, TNNT1, XBP1, PTP4A3
Column: 12935_2026_4169_MOESM4_ESM.xlsx-Sheet1-Unnamed_226

Genes (7): CNKSR2, MYH2, YBX1, TNXB, TBX20, CAVIN1, CAMK2G
Column: 12935_2026_4169_MOESM4_ESM.xlsx-Sheet1-Unnamed_227

Genes (7): MORC2, YBX3, RAB11B, PTAFR, TPM2, MYH3, SETD3
Column: 12935_2026_4169_MOESM4_ESM.xlsx-Sheet1-Unnamed_228

Genes (7): FOXG1, RAB13, CASQ1, MYH4, TPM3, ZBTB38, PTGER3
Column: 12935_2026_4169_MOESM4_ESM.xlsx-Sheet1-Unnamed_229

Genes (7): MYH6, TRAK1, CASQ2, RAB2A, TTN, PTGS2, ZFHX3
Column: 12935_2026_4169_MOESM4_ESM.xlsx-Sheet1-Unnamed_230

Genes (7): DKK1, MYH7, ZNF331, RABAC1, ACTA1, PLIN4, TRIM63
Column: 12935_2026_4169_MOESM4_ESM.xlsx-Sheet1-Unnamed_231

Genes (6): MYLK2, BBS2, TRIM32, CRPPA, MYH8, RAC1
Column: 12935_2026_4169_MOESM4_ESM.xlsx-Sheet1-Unnamed_232

Genes (6): CNOT1, MYH11, CAV1, UBA1, ACTA2, RASD1
Column: 12935_2026_4169_MOESM4_ESM.xlsx-Sheet1-Unnamed_233

Genes (6): RASL12, RAP1GDS1, UNC13A, MYL1, VCP, CAV3
Column: 12935_2026_4169_MOESM4_ESM.xlsx-Sheet1-Unnamed_234

Genes (6): RCAN2, FOXC2, PDE5A, VRK1, ACE2, MYL2
Column: 12935_2026_4169_MOESM4_ESM.xlsx-Sheet1-Unnamed_235

Genes (6): BECN1, REEP5, FOXE1, TRPV4, MYL3, CNBP
Column: 12935_2026_4169_MOESM4_ESM.xlsx-Sheet1-Unnamed_236

Genes (6): SPHK1, CACNA1S, MYL4, RERG, RGS2, SETX
Column: 12935_2026_4169_MOESM4_ESM.xlsx-Sheet1-Unnamed_237

Genes (6): MYL5, KIF1B, PROK2, ACTN3, RERGL, FKRP
Column: 12935_2026_4169_MOESM4_ESM.xlsx-Sheet1-Unnamed_238

Genes (6): MYL6, CDK19, NOL3, RGS16, TMEM43, ROCK1
Column: 12935_2026_4169_MOESM4_ESM.xlsx-Sheet1-Unnamed_239

Genes (6): MYLK, SPART, CARS2, RPS6KB1, RGS5, MLIP
Column: 12935_2026_4169_MOESM4_ESM.xlsx-Sheet1-Unnamed_240

Genes (6): BDKRB2, NARS2, PLXND1, MYOC, RHOA, CTDP1
Column: 12935_2026_4169_MOESM4_ESM.xlsx-Sheet1-Unnamed_241

Genes (6): MYOD1, RHOB, RYR1, FLI1, TEFM, KCNB2
Column: 12935_2026_4169_MOESM4_ESM.xlsx-Sheet1-Unnamed_242

Genes (6): LPIN1, MYH14, RYR2, MYOCD, MYOG, RHOC
Column: 12935_2026_4169_MOESM4_ESM.xlsx-Sheet1-Unnamed_243

Genes (6): RNH1, PPP1R12B, RYR3, FLNC, PYROXD1, ORMDL3
Column: 12935_2026_4169_MOESM4_ESM.xlsx-Sheet1-Unnamed_244

Genes (6): PMPCA, GSTO1, SPG11, SCN1A, ATP1A1, ROCK1
Column: 12935_2026_4169_MOESM4_ESM.xlsx-Sheet1-Unnamed_245

Genes (6): HAND2, NUBPL, ROMO1, FBXO28, SCN1B, NEUROG1
Column: 12935_2026_4169_MOESM4_ESM.xlsx-Sheet1-Unnamed_246

Genes (6): PUS1, RSRP1, SCN2A, AKAP6, SYNE2, ATP1A2
Column: 12935_2026_4169_MOESM4_ESM.xlsx-Sheet1-Unnamed_247

Genes (6): SCN2B, RSU1, ROCK2, FXR1, NFATC1, VPS13A
Column: 12935_2026_4169_MOESM4_ESM.xlsx-Sheet1-Unnamed_248

Genes (6): SLC25A32, SCN3A, S100A11, GTF2IRD1, NFATC3, PACS2
Column: 12935_2026_4169_MOESM4_ESM.xlsx-Sheet1-Unnamed_249

Genes (6): DOCK4, PABPN1, SCN4A, S100A4, DDHD2, ATP1B1
Column: 12935_2026_4169_MOESM4_ESM.xlsx-Sheet1-Unnamed_250

Genes (6): S100A6, HDAC4, AGTPBP1, NOS1, SCN4B, CAPN3
Column: 12935_2026_4169_MOESM4_ESM.xlsx-Sheet1-Unnamed_251

Genes (6): TOMM70, DYSF, BICD2, NOS3, SCN5A, SDHD
Column: 12935_2026_4169_MOESM4_ESM.xlsx-Sheet1-Unnamed_252

Genes (5): NOTCH1, SELENOM, DMXL2, COLQ, SCN7A
Column: 12935_2026_4169_MOESM4_ESM.xlsx-Sheet1-Unnamed_253

Genes (5): SEPTIN2, ATP2A1, OBSCN, FMR1, SCN8A
Column: 12935_2026_4169_MOESM4_ESM.xlsx-Sheet1-Unnamed_254

Genes (5): NPPA, SEPTIN4, POMK, TRIM2, SCN9A
Column: 12935_2026_4169_MOESM4_ESM.xlsx-Sheet1-Unnamed_255

Genes (5): SEPTIN7, SZT2, COQ5, ATP2A2, SCN10A
Column: 12935_2026_4169_MOESM4_ESM.xlsx-Sheet1-Unnamed_256

Genes (5): CASQ1, SYNE1, ATP2B1, SCNN1B, SELENOW
Column: 12935_2026_4169_MOESM4_ESM.xlsx-Sheet1-Unnamed_257

Genes (5): SMCHD1, MEGF10, SERF2, SGCA, ATP2B4
Column: 12935_2026_4169_MOESM4_ESM.xlsx-Sheet1-Unnamed_258

Genes (5): DHX16, SERPING1, ADNP, TRIM72, SGCD
Column: 12935_2026_4169_MOESM4_ESM.xlsx-Sheet1-Unnamed_259

Genes (5): MYPN, ATP13A2, TIFAB, SERPINI1, SMTN
Column: 12935_2026_4169_MOESM4_ESM.xlsx-Sheet1-Unnamed_260

Genes (5): SH3BGRL, OXT, TARDBP, MYO18B, SLC6A8
Column: 12935_2026_4169_MOESM4_ESM.xlsx-Sheet1-Unnamed_261

Genes (5): SLC8A1, ISCU, OXTR, SLIRP, HPDL
Column: 12935_2026_4169_MOESM4_ESM.xlsx-Sheet1-Unnamed_262

Genes (5): SOCS3, ORAI1, P2RX1, SLC8A3, ZFYVE26
Column: 12935_2026_4169_MOESM4_ESM.xlsx-Sheet1-Unnamed_263

Genes (5): SLC39A14, SOD3, SLC9A1, ALG2, P2RX3
Column: 12935_2026_4169_MOESM4_ESM.xlsx-Sheet1-Unnamed_264

Genes (5): SORBS2, PIK3R5, SNTA1, TCAP, P2RX4
Column: 12935_2026_4169_MOESM4_ESM.xlsx-Sheet1-Unnamed_265

Genes (5): SNTB1, P2RY1, CAV3, SPARC, TNPO3
Column: 12935_2026_4169_MOESM4_ESM.xlsx-Sheet1-Unnamed_266

Genes (5): SPARCL1, PIGN, PAK2, SLC25A12, SOD1
Column: 12935_2026_4169_MOESM4_ESM.xlsx-Sheet1-Unnamed_267

Genes (5): SRI, PNPT1, TNNI3K, SPCS1, NUP62
Column: 12935_2026_4169_MOESM4_ESM.xlsx-Sheet1-Unnamed_268

Genes (5): SMPX, SRSF7, SRF, ASB3, ACTN2
Column: 12935_2026_4169_MOESM4_ESM.xlsx-Sheet1-Unnamed_269

Genes (5): SYPL1, PDE4B, SSTR2, SUCLG1, FLRT3
Column: 12935_2026_4169_MOESM4_ESM.xlsx-Sheet1-Unnamed_270

Genes (5): FXN, PDE4D, STAC, SQSTM1, TAF7
Column: 12935_2026_4169_MOESM4_ESM.xlsx-Sheet1-Unnamed_271

Genes (5): PDE9A, RNASEH1, STC1, SLC5A6, TAGLN
Column: 12935_2026_4169_MOESM4_ESM.xlsx-Sheet1-Unnamed_272

Genes (5): TBCB, MLIP, TACR2, STAC3, VPS54
Column: 12935_2026_4169_MOESM4_ESM.xlsx-Sheet1-Unnamed_273

Genes (5): TACR3, FUCA1, ELOB, NEK9, ATP8A2
Column: 12935_2026_4169_MOESM4_ESM.xlsx-Sheet1-Unnamed_275

Genes (5): FUS, HACD1, TAFAZZIN, MYOZ2, TGFB1I1
Column: 12935_2026_4169_MOESM4_ESM.xlsx-Sheet1-Unnamed_276

Genes (5): EBF3, TBX2, TIMP3, LARGE1, PGAM2
Column: 12935_2026_4169_MOESM4_ESM.xlsx-Sheet1-Unnamed_277

Genes (5): TINAGL1, PIK3C2A, MGME1, TBXA2R, RALGAPA1
Column: 12935_2026_4169_MOESM4_ESM.xlsx-Sheet1-Unnamed_278

Genes (5): TBX3, GAA, PIK3CA, TRIP4, TMEM14C
Column: 12935_2026_4169_MOESM4_ESM.xlsx-Sheet1-Unnamed_279

Genes (5): TMOD1, GGPS1, GABRA2, TMEM230, PIK3CG
Column: 12935_2026_4169_MOESM4_ESM.xlsx-Sheet1-Unnamed_280

Genes (5): TNF, TOMM7, GABRA3, MYOT, PKP2
Column: 12935_2026_4169_MOESM4_ESM.xlsx-Sheet1-Unnamed_281

Genes (5): FXYD1, TPM1, TNNC2, GABRA5, GOSR2
Column: 12935_2026_4169_MOESM4_ESM.xlsx-Sheet1-Unnamed_282

Genes (5): GABRB2, TPM2, PLN, MATR3, TNNC1
Column: 12935_2026_4169_MOESM4_ESM.xlsx-Sheet1-Unnamed_283

Genes (5): TNNI1, MFN2, GABRG2, TPM4, PRKAG3
Column: 12935_2026_4169_MOESM4_ESM.xlsx-Sheet1-Unnamed_284

Genes (5): HNRNPDL, PPARA, TPPP3, DSTYK, TNNI2
Column: 12935_2026_4169_MOESM4_ESM.xlsx-Sheet1-Unnamed_285

Genes (5): SLC12A6, TSC22D1, GALC, TNNI3, PPARG
Column: 12935_2026_4169_MOESM4_ESM.xlsx-Sheet1-Unnamed_286

Genes (5): SCO2, B4GALNT1, TSC22D3, TRPM4, TNNT1
Column: 12935_2026_4169_MOESM4_ESM.xlsx-Sheet1-Unnamed_287

Genes (5): ZEB2, CDH2, GAPDH, SNAI1, ZEB1
Column: 12935_2026_4169_MOESM5_ESM.xlsx-Sheet1-Supplementary_Table_5_The_gene-specific_primers_used_in_RT-qPCR

Paper: PMC12903524 (part 3 of 3)
